Paper: PMC4727386
Source: Rummagene, which extracts columns of genes from supplementary tables. Genes are given as human symbols even where the study used another organism, and not in the table's order.

Column: 12864_2016_Article_2405.nxml--Upstream_regulator
Caption: genes of known transcriptional regulators and other signal transduction pathways. As illustrated in Table **1**  Identification of molecular drivers of gene expression patterns in HRV-induced HBE cellsIFNGIFNA2IRF7TNFIFNL1IFNARSTAT1IFNB1STAT3IRF1NFkB (complex)TLR3IL1BCD40LGOSMTLR4NKX2-3MAPK1TRIM24IL1RN
Genes (19): NKX2-3, TLR4, IFNB1, TNF, OSM, IFNL1, IRF7, IFNA2, MAPK1, IFNG, IRF1, STAT1, STAT3, TLR3, IL1RN, IL1B, TRIM24, IFNAR1, CD40LG

Column: 12864_2016_2405_MOESM6_ESM.xlsx-Sheet1-Unnamed_1
Genes (86): IFITM3, NT5C3A, INSR, IFIT1, TLR3, TAP1, IFIT2, IRF7, P4HA1, PARP12, HERC5, IFITM2, ADAR, IL1B, IFNGR1, IFIH1, PARP9, UBA7, CXCL10, TNFAIP3, RSAD2, IDO1, MX1, GBP5, TLR2, NFKB1, STAT1, PSME1, SOCS1, IL15, DNAJA1, IFI6, PLSCR1, GBP3, OAS2, ISG20, IL15RA, PARP14, UBE2L6, TREX1, OASL, GBP1, IFITM1, SAMD9L, DHX58, HELZ2, XAF1, MYD88, CCL5, PMAIP1, PHF11, TDRD7, IRF1, IKBKE, IFI44, TRIM5, IFIT3, OAS1, BAK1, IFI44L, PSMB8, APOBEC3G, IFI16, AZI2, RTP4, IRF9, PSMB10, MX2, ZC3HAV1, TNFSF10, TOR1B, TRIM22, IRF2, TAP2, IFI35, RIGI, NMI, PSMB9, TRIM21, TNFAIP8, OAS3, CMPK2, GBP4, CD40, STAT2, ISG15

Column: 12864_2016_2405_MOESM3_ESM.xlsx-Sheet1-Unnamed_1
Genes (615): STEAP4, RRAGD, FNDC4, TYMP, IFT43, GAL, METRNL, RCAN1, EID1, HERC6, SERPINE1, SPRR2E, MZT1, LY75, CCL5, KLHDC8B, SELENOK, ARL6IP5, HLA-E, TRPC6, TRIM38, ADGRL2, MAD2L1BP, TREX1, CALML5, SMIM29, CPEB4, MUC15, GBP1, TCIM, MX1, DLST, TRIM22, EGR1, HMG20B, SLC16A1, SLC31A1, COXFA4L2, MIB2, DRC10, CD177, MAFB, RNF31, EPB41L4A, MYDGF, DEFB1, ZG16B, PLEK2, DHRS9, SBSN, SNX11, SULT2B1, CPSF4, RTP4, ANKRD29, CROT, SOX4, CDK2AP2, HSPA1B, NOLC1, ADGRF4, MYZAP, IDH3A, PABIR1, PYCR1, KYNU, LYPD3, SPRR2F, MMP14, SLC25A28, UBE2L6, RAET1L, CITED4, S100A7, TENT5A, GMPR, C1R, GBP2, SH3KBP1, PRKAB1, ISOC1, MPHOSPH8, SYNE4, CYP1B1, BST2, IFI35, CCM2, DHRS3, ALG2, IL36RN, TSPAN1, AZI2, PLSCR1, KPNA3, KRT14, DNAJB6, CCN1, VEGFC, DKK3, FOXD1, ARG2, FADS3, CD14, ELOVL1, SLC6A8, MED8, CBX4, EXT2, CDC42SE2, LAPTM4A, GBP5, OVOL1, BCAS2, SULF2, GDPD3, ZCCHC17, EPGN, INHBA, SUSD1, CCDC80, CIPC, C1RL, IL10RB, LAPTM4B, A2ML1, SLC4A11, RTTN, IFI6, TRANK1, IGFL1, KCNMA1, LYN, MINPP1, RHBDL2, NCF2, ATOSB, CERS4, DDX60, NDUFB6, SPAG4, ITM2A, ADA, NFKB1, CYGB, GLI3, SDC4, P4HTM, AQP3, MOAP1, UCP2, ARHGEF19, HERC5, BICDL2, C4orf33, EGFL6, HSPB8, ARL4C, ORMDL2, RPL27A, RHOV, CAPN12, SYBU, ARHGAP22, MMP9, CGN, TINAGL1, ACKR3, LYPD6B, TPST2, SIAH2, LYNX1, KYAT3, SLC15A3, THBD, TEFM, IL6, CA2, HEG1, IFI44L, STARD5, ETV7, TGM1, ECHDC3, TNFSF11, IFIT1, SGK1, BAMBI, ARHGAP23, GJB5, ATP2C2, SMIM5, TNFAIP3, MED21, SLAIN2, NT5C2, HTRA1, PLPBP, RND1, CDYL, SMIM14, CTH, ENPP5, CAMK2N1, SWI5, MYD88, COXFA4L3, HAX1, ATP13A4, NME5, TICAM1, NAP1L5, LIPH, TUFT1, RAD51C, SERPINB4, FLOT2, IFIT2, AGPS, SNCA, TSEN15, ABCG1, PKP1, BEX3, LY6G6C, MGLL, GPATCH4, LOXL1, HECA, PABPC4, TINF2, ERLIN1, CASP4, NDRG1, GALNT18, XRCC5, CPE, NUDT2, TSPAN4, SPRR2D, PDZD2, NDUFB2, FEN1, ETS2, SP100, FGF2, HPRT1, CAD, TPGS2, CXCL5, ZBTB33, LGALSL, CALB2, SNX24, INTS12, RAP2C, ANKRD65, DGAT2, PTPRK, OSTM1, BUD23, OAS3, TNFRSF21, SYTL5, SLC16A3, CDC23, C3, S100A3, VRK2, CMPK2, GMPPB, ZNF750, ELOVL7, SLC35G2, RABAC1, SLCO4A1, STAT2, CTNNAL1, GMPPA, PLPP2, TMEM98, NPDC1, RHCG, GBP6, GAMT, GPX2, ATXN10, PIK3C3, METTL2A, PYGB, NMI, CBLC, VPS16, GAS6, CIBAR1, IRAK2, SEMA3C, MIS18A, SLC44A2, WNT10A, ACSS2, HACD1, ITPRIP, OXSR1, CALCOCO2, ENTPD3, CELSR1, KIAA0040, E2F5, FKBP14, C17orf58, TDG, CSGALNACT2, OAS2, NOP58, CRYM, JMJD7, NECAP2, BSPRY, ZNF773, GALNT6, TMEM158, IFIH1, RNF185, SEC31A, FOS, PARP12, FEM1B, ZFAND2A, CTBP1, AMN1, GMFB, PARP9, PGRMC1, FHOD3, STC2, PRSS27, ARHGEF18, SLC5A1, GAS1, VAV1, TCTN3, TAF9B, EPCAM, DEPDC1, CERS3, NQO1, CUL4B, CTSH, CDS1, DTX3L, GJB2, SLC2A12, SERPINB13, PTPN14, HACD3, KRT75, LAMP3, SPINK1, LDLR, IL33R, PI3, ZFP36L2, EMP1, COG5, MLLT11, OVOL2, NCOA7, NPM3, TLR5, NMU, SLC20A2, FAAH2, PPP2R2A, CD55, ERRFI1, PHF11, SLC6A9, RNF213, SEMA3B, TAGLN3, DAP3, NME4, ALOX12B, TRIM14, LY96, CLEC2B, ACSL1, TIMM44, KRT6C, IGFBP3, HSPA13, VCAN, DLK2, LIMK2, DALRD3, TCEAL7, TUBA1A, PRSS22, SLC34A2, ACADM, CYP2C18, GJA1, KRT6B, BBOX1, MRPL46, AKIRIN2, ETV4, SPRR2A, IL13RA2, HSH2D, THEMIS2, GRHL1, ANXA3, UQCC5, NRBF2, MRPS17, ACE2, C1S, GALNT7, PTTG1, SPATS2, APOBEC3A, PCP4L1, LAP3, MRPL34, PLK3, CHPT1, TGIF1, GINS3, ST6GALNAC1, SPOCD1, TRPC1, PPRC1, PI4K2B, IL36A, CHAC1, TMEM45A, RSAD2, ARL2BP, RAD9A, OXCT1, AP1S1, CLPTM1L, DDB2, DSC3, EDN1, DCBLD2, SH3YL1, ZNF419, KLHDC7B, FERMT2, LYSET, COL21A1, DHRS1, KRT80, SERPINB7, OASL, RDH12, PSCA, ST3GAL6, NLRP1, DCP1A, PIP5K1B, CCND1, SLAMF9, CNFN, PHLDA2, FIBIN, EIF5A2, TTC39B, CXCL10, PTGS2, LRRC1, PLLP, BATF2, NET1, RAB32, EPSTI1, CMTM3, ADIRF, QDPR, OAS1, EMP3, TUBA4A, FYN, SPOCK1, PIR, HMGB3, IL36G, PRCP, TRIM8, NFIL3, ISG20, MUS81, MYO1E, ASAP3, RAN, NAXD, PSMD2, HPSE, CXCL14, FSIP1, SCO2, TTC3, STX2, TKT, INPP5A, GAR1, CRYBG2, MED19, DIP2C, ELOVL4, TP53I3, PRXL2A, PNLIPRP3, MSN, CIART, PTP4A2, TNFRSF9, CLIC4, MRPL12, PSMB5, PSMD13, NHP2, CA9, IFI27, RIGI, STK38L, TOMM20, GON7, IFRD1, FIG4, TMPRSS11F, HSD17B2, TPRA1, FBH1, STAT1, DESI2, DDX60L, SAR1A, ATF3, ADORA2B, NT5E, PARP14, UROS, TPRG1, RIPK2, TREM1, TNNT1, PNPT1, IGIP, IRF7, PAM, FUCA1, ST13, AP2B1, IL20, CASP1, KDM6A, RPN1, XAF1, PRR14L, GSDMC, ADRB2, AARS1, CENPV, TNFAIP1, RAB26, CYB5D2, CST6, TUBB2A, SDR9C7, SLC75A1, IGSF9, RPL22, RDH10, CERS2, NIPAL3, BNIPL, NSUN7, HELZ2, TAGLN, CRB3, CDKN1C, GRPEL2, HPS3, DUSP6, CDC6, IMPA2, CDKN2B, KHNYN, NOD2, DMKN, MXD1, PGLYRP4, SERTAD3, AVL9, ECM1, BIVM, MPRIP, SLC60A1, CHI3L1, CMTM4, SNX4, TAP1, DHX58, CHKA, GABRP, KRT24, DSC2, IFIT5, AIM2, IL33, SLC31A2, EPHX3

Column: 12864_2016_2405_MOESM7_ESM.xlsx-Sheet1-Additional_file_7_Upstream_regulator_analysis_of_the_HRV_responsive_genes_in_HBE_cells_that_were
Genes (42): IRF7, MAPK1, STAT3, TLR7, CSF2, CD40LG, SP1, NFKB1, IL15, IL17A, IFNA2, RELA, OSM, PRL, TLR3, CHUK, SOCS1, IKBKG, IRF1, IL1A, IKBKB, IL6, TLR4, STAT1, F2, CD40, IFNG, TNF, TICAM1, SMARCA4, IL1B, TNFSF10, EIF2AK2, IFNL1, IL27, NFKBIA, TRIM24, MYD88, TNFSF11, NKX2-3, IFNB1, SAMSN1

Column: 12864_2016_2405_MOESM1_ESM.xlsx-Sheet1-Unnamed_1
Genes (570): SLFN5, RHCG, RABGGTB, IFI35, CCL20, CPT1A, PSMA5, EDARADD, UNC93B1, PRR15, IFNGR1, APOL6, CXorf38, PDPN, CXCL11, MPZL2, PDZK1IP1, CAMK1, VEGFC, PDZD2, TNFAIP3, DIP2C, IFI27L1, SERPINB2, CYRIA, PSMA3, CALML3, TMPRSS11A, TTC3, CD47, CWH43, TOR1B, PARP12, DRC10, IFITM3, DTX2, ASCL2, SLC18B1, PODXL, CDKN1C, IFNGR2, HMGCS1, S100A12, BCAT1, LYNX1, SPRR2E, LAP3, DAAM1, RAB8B, CDC25B, RAB31, TRIM14, PML, PARP14, MMP13, IFI44L, RAB11FIP1, HES6, PRICKLE4, HLA-E, RTP4, EIF2AK2, TCIM, TDRD7, MX2, PSMB8, SP110, CYLD, SIX1, BTN3A2, MAPKAPK3, VTCN1, ZC3H12A, MESP1, TNFAIP8, GOLT1A, INTS12, TREX1, PPM1K, SLC15A3, CEACAM7, STK39, SLC31A2, BMP2, IL32, PNPT1, CLTB, SDR16C5, NFKB1, AHR, IFI6, CCN2, HLA-B, SSB, RASSF10, THEMIS2, IFI27, SDC2, SBSN, RNF135, MT1G, MYCBP2, SLC2A12, NBEA, IL36G, APOBEC3A, CMTM8, PSME4, IFIT2, SPRR2D, TYMP, VGLL1, TEX2, RNF114, EGLN3, PYGB, ACE2, LYPD2, CFLAR, CSRP1, PLAU, CTSC, CYGB, ANKMY2, NSUN7, APOL1, MKNK2, LYSMD2, KCNS3, IFIT3, CLOCK, IFITM2, JAG2, RIGI, MYADM, GMPR, METRNL, ARMCX1, RHOD, CMPK2, KRT75, EGFL6, LRAT, LITAF, NECAP2, PARP10, GSAP, GCA, STAT1, IMPA2, TTF2, LY6E, KRT6B, RNF31, DEFB1, CMTR1, MYD88, ALDH1A3, RAB24, TRIM5, SOX21, LSS, CCND3, GBP2, CERK, TRPC6, MICA, SHISA5, CDK6, LMO2, FHDC1, SMCO2, DGAT2, ELFN2, TRIB2, ZNF185, RNF213, COL16A1, NFKBIE, THBD, SAMHD1, HSH2D, EPB41L4B, SMIM5, IFIT5, MMP28, IFIT1, TRIM47, AHNAK2, CYP2J2, ACADVL, AFAP1L1, BTG3, LRG1, ISG20, SNX30, H2AC6, MASTL, TLR2, MERTK, AIM2, SQOR, ALDH3A2, CMTR2, LY6G6C, SLC16A9, CASP7, IL36RN, STX4, VILL, CD274, IFIH1, TINF2, FEZ1, XAF1, SOD2, PHF11, STAP2, CPA4, NUPR1, SLC25A28, NINJ1, TAP1, MROH6, BBC3, HES4, KRT15, N4BP1, FOXQ1, NUB1, CD177, PMAIP1, NT5C3A, BEAN1, SHFL, SQLE, FGF2, APOBEC3G, MMD, ADAM28, APOL2, SYTL2, FAAH2, TTC38, LPAR6, EREG, SERPINB3, SPRR1A, PLSCR1, ADPRM, GBP3, EPSTI1, RRAGD, ZMAT3, CERT1, TNFRSF10D, STAMBP, DYRK3, MCU, CD14, MRPS17, C1S, NFKBIA, DNAJA1, SCEL, C1RL, STARD5, CXCL2, RASSF7, MTSS1, LAMP3, PSMB9, TRIM26, SOCS1, TNIP1, NDUFA9, ZNF121, NCOA7, HLA-F, NAPA, IL15, PRICKLE1, PLEKHH1, ZC3H12C, SP100, ACO1, BEX2, GSDMC, PGLYRP4, TAGLN3, DUOXA2, UBA7, RPL27A, EPHX3, MACC1, FBXO6, ESYT1, TNFRSF21, GBP4, LIPA, STRBP, MX1, ACKR3, RHBDF2, EMP3, TNFRSF9, DNAJC1, IFI16, NLRC5, G0S2, PLEKHA4, SAMD9, BPIFA1, NADK, CERS3, DHX58, SLFN12, SPRR2A, CASP1, GBP5, SP140L, CCL5, IFITM1, EVA1C, TRIM69, SUSD6, CXCL10, SGPP2, STING1, TRANK1, NFKB2, ZC3HAV1, OASL, CLTRN, NAGK, PPL, PANX1, ANXA1, ARFGEF1, SLITRK6, IL1B, TMEM132A, TNFRSF10A, RELB, FGD6, OGFR, ODC1, TNFSF10, STEAP1, FBXO32, PKP2, RNF141, H2BC5, ISG15, TAP2, KYNU, FIGNL1, SAMD9L, LARGE2, PROCR, SDR9C7, TRIM21, ALOX12B, SCO2, BATF2, DHRS1, HELZ2, IRF1, BID, EXT1, DNPEP, LAYN, C1R, TLR3, ANGPTL4, TAPBP, SOX2, TPRA1, CNP, UBE2L6, DEPTOR, DLG1, RHEBL1, GLUD1, PNN, NOD2, PSMA6, PTPRZ1, LY6D, HERC5, STARD4, IRF9, IDO1, PABPC1L, PIP5K1B, BMAL2, DDX60, ARL14, CNFN, ALOX15B, PI4K2B, DUSP4, NFE2L3, PALLD, GBP1, SLC25A20, IDH3A, GLRX, CHST11, NCF2, CMTM4, CD40, NFE2L1, SGK1, STK17B, SLC25A37, INSR, TXNIP, RNF19B, ZNF618, IRF2, COL4A1, PARP9, SPRR2F, SACS, CYP24A1, MLKL, ZP3, TRIM25, EMP1, ANXA11, CAVIN3, ITGAV, ERRFI1, IL15RA, IRAK2, BTN3A3, PI3, OPTN, EPPK1, FOXD1, UBE2Z, KLHDC7B, ADAR, NMI, HLA-C, MUC20, NEURL1B, TMEM62, RGS2, RABAC1, DDX60L, CKAP4, PSMB10, REC8, SLC4A11, SERPINB4, BAK1, B2M, TMEM154, BIRC3, CTH, S100A7, SLC6A8, CTSO, GCH1, TMEM35B, OAS2, IFI30, IKBKE, PDIA5, IRF7, GLI3, RSAD2, PLAUR, IRAK3, XDH, FHL2, PLAAT2, LGALS3BP, VAV1, NIPAL4, HEY1, ADPRS, PRODH, HNRNPH1, RABGAP1L, LAMC2, AGTRAP, IL1A, TMEM140, TRIM22, ETV7, IRF6, ICAM1, PTHLH, DTX3L, IL18, DUSP6, ZNFX1, TMEM168, PDCD1LG2, OAF, RFX5, SH3KBP1, AFG2B, WNT4, TGM1, MMP9, OAS1, P4HA1, DUOX2, FLNA, HSD17B2, CXADR, HERC6, OAS3, EZR, CFB, MAD2L1BP, WARS1, PIR, LYN, JAG1, PRAG1, GTF2I, DNAJB1, CTBP2, BST2, IL36A, TENT5A, HLA-A, CIART, SERPING1, PLCD1, CCN1, AZI2, PSME1, NDRG1, SLC11A2, THBS1, FAS, LTB4R, C1orf74, LPXN, PAQR8, SLURP1, TRIM56, MARCKSL1, TINAGL1, CA12, SEMA3C, BCL2A1, H3-3B, GSE1, TRIM38, STIMATE, IFI44, GINS3, GAS1, SNTB1, STAT2, CEBPD, DKK1, STOML1, DDX27, C4orf33, RAET1L, APOBEC3F, CBR3
